Paper: PMC12918055
Source: Rummagene, which extracts columns of genes from supplementary tables. Genes are given as human symbols even where the study used another organism, and not in the table's order.

Column: 13046_2026_3647_MOESM1_ESM.xlsx-Sheet1-Unnamed_11
Genes (489): ABLIM3 ACADVL ACSL6 ADGRA1 ADGRB2 ADPRS AGBL4 AGFG2 AGO4 AHCYL2 AHDC1 AHI1 AKIRIN1 ALCAM ALDOC ALS2CL ANKDD1A ANKFY1 ANKIB1 ANKRD13C ANO6 ANXA2 APBA1 APH1B ARF3 ARHGEF10L ARHGEF11 ASAP3 ATG16L1 ATP13A2 ATP2B4 ATP5IF1 ATP6V0B ATP6V0D1 ATP6V1C1 ATP6V1G2 ATXN1 B3GALT4 BBS9 BCAP29 BEST4 BOK BSDC1 BTBD9 C2CD4B C2CD4C CACNA2D3 CACNB3 CADM3 CAMK2A CAMTA1 CAP1 CAPS2 CAPZB CASD1 CBX7 CC2D1B CCBE1 CCDC126 CCDC146 CCDC24 CCDC30 CCDC92 CCM2 CCNI2 CCNL2 CCPG1 CD160 CD163L1 CD44 CD9 CDK11B CDKN2D CELF6 CENPS-CORT CEP104 CERT1 CES4A CGN CGNL1 CHD5 CHRNB1 CHRNE CLCN6 CLIP2 CLN5 CLSTN1 CLSTN3 CLU CORO2A CORO2B CPEB4 CPLANE2 CPNE2 CPTP CRAT CRIP2 CROT CRY2 CSRNP2 CTNNBIP1 CUEDC1 CXXC5 CYB561 DBH DDC DENND2A DHDDS DHRS1 DMAP1 DMTN DNAJB2 DNAJC16 DNAJC6 DNAJC8 DNALI1 DNER DOCK3 DPP6 DSEL DUSP22 DUSP3 EBF1 ECE1 ECEL1 EEIG2 EFNB3 EIF4G3 ELMO2 ELOA EMC1 EPB41L1 EPS15 ERC1 ESYT2 EXOSC10 EYA3 FABP3 FADS3 FAIM2 FAM131B FAM174B FAM228A FAM3C FAM47E FAM76A FBXO42 FBXO44 FBXO9 FLCN FLII FLOT2 FMNL1 FNDC5 FPGT-TNNI3K GABARAPL1 GABBR1 GALE GAP43 GCH1 GDPD5 GNA12 GNAI1 GNB1 GNB5 GNG2 GNPTAB GPATCH3 GPBP1L1 GPD2 GPN2 GPR153 GPR162 GPS2 GSTK1 HECTD3 HID1 HMGCL HP1BP3 HPCAL4 HYI ICA1L ICMT IGIP IL7 INPP1 INPP5B INSRR IPO13 IQCC ITPRID2 ITSN2 JAK1 JAZF1 KATNAL1 KCNAB2 KCNC3 KCNC4 KCTD7 KIAA0319 KIAA0319L KIAA0513 KIF13B KIF1B KIF5A KIFAP3 KIFC2 KLHDC9 KLHL27 KNDC1 KPNA6 KRT19 L1CAM LACC1 LACTB LMBRD1 LPCAT3 LRRC41 LRRC47 LRRC63 LRRC71 LURAP1 LYST LZIC MACF1 MACO1 MAP1A MAP1LC3A MAP2K4 MAP3K12 MAP3K3 MAP7D1 MAPK1 MAPK11 MAPRE2 MAPT MASP2 MAST2 MATN1 MCF2L2 MDGA1 MEAF6 MED8 MFN2 MIB2 MICOS10 MIER1 MIIP MKNK1 MKRN1 MMEL1 MORN1 MTF1 MTFR1L MTHFR MTOR MTSS1 MUL1 MYCL MYO5A MYO6 NACAD NADK NAGK NAV3 NBPF1 NCDN NDRG4 NECAP2 NHSL3 NLRC4 NMNAT1 NR3C1 NRBP2 NRCAM NRXN2 NTRK1 NYAP1 OPTN ORAI2 OSBPL3 OSBPL9 P2RX6 PAFAH1B1 PAFAH2 PALM3 PANK4 PCLO PEF1 PEX10 PEX14 PGM2L1 PHC2 PHF13 PID1 PIGV PIK3CD PINK1 PIP5KL1 PIRT PITHD1 PITPNA PJA2 PLEKHM1 PLEKHM2 PLXNA4 PMP22 PNKD PNMA8B PNPLA8 PNRC2 POMGNT1 PPCS PPIE PPP1R21 PPP1R8 PPP2R5B PRDM2 PRKACB PRKAG2 PRKCB PRKCZ PRUNE2 PRXL2B PSD2 PTBP3 PTP4A2 PTPRA PTPRF PTPRH PTPRN2 RAB15 RAB3B RAB5B RAB8B RABGEF1 RAMP3 RAP1GAP2 RASSF4 RBM48 REEP5 REEP6 RER1 RERE RETREG1 RETREG2 RGS5 RGS9 RHCE RIMS3 RIN2 RIOK3 RIPK1 RIT1 RLF RND2 RNF10 RNF11 RNF19B RNF220 RNFT1 RPS6KA1 RRAGC RSPH4A RTL5 RUNDC1 RUSC1 S100PBP SANBR SCG2 SCN7A SCN9A SCPEP1 SDC3 SDF4 SELENON SERINC1 SERINC3 SERPINB6 SERPINB8 SFXN5 SGK2 SH3GLB1 SH3GLB2 SHTN1 SLC18A2 SLC26A11 SLC35E2B SLC37A1 SLC43A2 SLC48A1 SLC66A1 SLCO3A1 SMAP2 SMG6 SMIM12 SMIM14 SNIP1 SNX14 SNX15 SORBS2 SPOCK2 SRCIN1 SRRM1 SRSF4 ST3GAL3 STAG3 STAM2 STAT3 STK40 STX12 SYNM SYNRG SYT13 SYT2 SYT5 SYT7 SZT2 TANGO2 TAOK2 TAX1BP1 TCAF1 TDRD7 TEKT2 TFEB THRA THRAP3 TLN2 TM2D1 TMBIM6 TMEM107 TMEM127 TMEM150C TMEM167B TMEM222 TMEM234 TMEM240 TMEM248 TMEM255A TMEM50A TMEM59 TMIE TMUB2 TOM1L2 TP53INP2 TPMT TPPP3 TPRG1L TRIM36 TRIM62 TRIT1 TRNAU1AP TRPV2 TTC7A TXLNA UBASH3B UBE2D4 UBE2H UBE2J2 UBE4B UBR4 USP48 VAMP1 VAMP2 VAMP3 VAT1 VAT1L VPS13D VPS50 VSTM2A WASF2 WDR91 WDTC1 WNT4 WSB1 YIPF1 ZBTB17 ZBTB46 ZBTB48 ZCCHC12 ZCCHC17 ZDHHC18 ZFAND3 ZHX2 ZNF362 ZNF436 ZNF641 ZSWIM5 ZYG11B
